Paper: PMC12063454
Gene lists read by software from the paper's tables and supplementary files (Rummagene). Names were converted to human gene symbols, whatever the organism studied; row order is not kept.

Column: 13059_2025_3593_MOESM7_ESM.xlsx-ZAR1-interactive_proteins_cyto-Additional_file_7_Table_S6_Screened_ZAR1-interact_proteins_by_using_low-input_MS
Genes (405): ACOT1, ACOT13, ACTC1, ACTG1, ACTN4, ACTR1B, ADK, AFDN, AGO1, AHSA1, AIF1L, AK1, AK2, AK3, ALDH7A1, ALDOA, ANP32A, ANP32E, APRT, ARFGAP1, ARHGAP1, ARHGAP28, ARIH1, ARL3, ARPC2, ARPC3, ARPC4, ARPC5, ATIC, ATXN2L, BABAM2, BAG1, BAG4, BAG6, BAX, BCAT1, BIN1, BLVRA, BLVRB, C1QBP, CAMK2G, CAP1, CAPNS1, CAPRIN1, CAPZA1, CARHSP1, CASP3, CBR1, CBR3, CCAR1, CCDC88A, CDC23, CDC42, CHCHD3, CHD4, CIAPIN1, CLINT1, CNBP, CNRIP1, COL1A1, COPA, COPS2, COPS3, COPS4, COPS7A, CPSF6, CREBRF, CRIP1, CRYL1, CSNK2B, CTBP1, CTNNA2, CTNNB1, CUL4A, CYGB, DAB2, DAZAP1, DCPS, DCTN6, DDX5, DHFR, DNAJA1, DNAJA2, DNAJB2, DRG1, DSTN, DYNLL1, DYNLL2, EEF1D, EHD2, EIF2S1, EIF3F, EIF3K, EIF4E, EIF5A, ELAVL1, EMD, ENAH, EPB41L2, EPN2, EPN3, ERAP1, ESD, EWSR1, EXOSC4, EXOSC7, EXOSC8, FARSA, FASN, FAU, FHL2, FHL3, FNTA, FOXO1, FTH1, FUBP1, FUBP3, FUS, G3BP1, G3BP2, GALT, GBP2, GC, GCC2, GLG1, GLRX3, GOT1, GRHPR, GSK3B, GSN, GSTM5, GSTO1, GSTP1, GSTT1, HAGH, HAL, HDGFL3, HGS, HMGB1, HMGB2, HNRNPA1, HNRNPAB, HNRNPD, HNRNPDL, HNRNPK, HRNR, HSPA13, HSPA1B, HSPA4L, HSPH1, HUWE1, IDI1, IGF2BP1, IGF2BP2, IGF2BP3, ILF2, IMPDH2, IPO5, IQGAP1, ISOC1, ITPA, KHSRP, KLC1, KPNA2, KPNA4, LANCL1, LARP1, LASP1, LCP1, LDHA, LSM14A, LSM2, LTBP1, LYPLA1, LZTFL1, MAP2, MAP2K1, MAP4, MARCKS, MARS1, MBNL1, ME1, METAP1, METAP2, MIF, MOB1B, MOB4, MRI1, MSI2, MXRA8, MYEF2, MYL10, NAMPT, NANS, NAP1L4, NASP, NDRG2, NIPSNAP2, NMRAL1, NPM3, NRBP1, NT5C, NUDCD2, NUMA1, NUP62, OSTF1, PABPC1, PABPC4, PABPN1, PAFAH1B3, PAIP1, PARK7, PCMT1, PDCD6, PDLIM1, PDLIM3, PEBP1, PFDN5, PFN2, PGK1, PGLS, PGP, PHB2, PIGQ, PIR, PKLR, PLEKHO1, PLIN2, PML, PMM2, PNP, PPA2, PPIA, PPIB, PPID, PPIH, PPM1B, PPP2CB, PPP2R1A, PPP6C, PPP6R3, PRDX1, PRDX4, PRDX5, PRKACA, PRKAR1A, PRMT1, PRPSAP2, PSMA1, PSMA2, PSMA4, PSMA6, PSMB2, PSMC3, PSMC5, PSMD4, PSME2, PSME3, PSMG1, PSPC1, PTS, PURA, PYCR2, QDPR, RAB11B, RAB1A, RAC1, RAN, RBM3, RBM8A, RBPMS, RCC1, RHOA, RPL10, RPL10A, RPL11, RPL13, RPL13A, RPL14, RPL15, RPL17, RPL18, RPL18A, RPL19, RPL21, RPL22, RPL22L1, RPL23A, RPL24, RPL26, RPL28, RPL29, RPL31, RPL32, RPL34, RPL35A, RPL36, RPL36A, RPL37A, RPL38, RPL39, RPL4, RPL5, RPL6, RPL7, RPL8, RPLP1, RPS10, RPS13, RPS14, RPS15, RPS16, RPS17, RPS19, RPS2, RPS23, RPS24, RPS26, RPS28, RPS5, RPS8, RPS9, RTCB, RTRAF, S100A10, SBDS, SCARB1, SEC22B, SEPHS1, SERBP1, SF1, SH3BGRL, SHMT1, SIRT1, SLAIN2, SMAP1, SNAPIN, SNRPD1, SNRPD2, SNRPD3, SNRPE, SNRPF, SNRPG, SNRPN, SOD2, SORBS3, SPIN1, SPTAN1, SRP14, SRSF2, ST13, STK25, STRAP, STUB1, SUGT1, SVIL, TES, THOP1, TIPRL, TJP1, TMOD3, TNRC6B, TNS1, TPI1, TPM1, TPM2, TPM3, TPM4, TPP2, TPT1, TRMT112, TRNT1, TUBA4A, TUBB2B, TUBB4B, TUBB6, TWF2, TYMS, UBAP2, UBAP2L, UBE2I, UBE2K, UBE2L3, UBE2N, UBE2V1, UCHL1, UCHL3, UFD1, VAT1, VBP1, WASF2, WDR26, XPO1, XRCC6, YBX1, YBX2, YBX3, YPEL5, YTHDF1, YWHAG, YWHAQ, YWHAZ, ZAR1, ZAR1L, ZYX
